Paper: PMC12163898
Gene lists read by software from the paper's tables and supplementary files (Rummagene). Names were converted to human gene symbols, whatever the organism studied; row order is not kept.

Column: v1.xml-Table_1-Gene
Genes (16): ARHGEF9 CERS1 FGF12 GABRA1 GABRB3 GABRG2 GRIN2A HCN1 KCNQ3 MEF2C NECAP1 PPT1 SCN1A SCN8A SLC25A12 UBA5
